Paper: PMC10866452
Gene lists read by software from the paper's tables and supplementary files (Rummagene). Names were converted to human gene symbols, whatever the organism studied; row order is not kept.

Column: aging-16-205438-s002.docx-0-id
Genes (191): ABCC4, ACSL4, ACSL6, ACTG2, ACTL8, ADAMTSL3, ADM, ADRA2C, AGPAT2, ALDH1B1, ALPK3, AMIGO2, AP1M2, APOL5, APOL6, AQP8, ARG2, ART4, ASPHD1, B4GALNT1, BAMBI, BBOX1, BDH2, BMP2, BOK, CA12, CCDC28B, CCL25, CD5L, CDKN1C, CEP15, CLCF1, CLDN18, CLDN4, COL4A5, COPZ2, COXFA4L2, CPM, CTSE, CXCL5, CYB561, CYP17A1, DDIT4, DDT, DHRS2, DUSP10, EBP, EFHD1, ELF3, ENTPD2, EPHB6, EPO, ETV4, EVPL, FAS, FBXO2, FCGBP, FKBP11, FLNC, FLRT3, FOLR1, FTL, FXYD3, G0S2, GCK, GDF15, GFRA1, GGT1, GLRB, GPC1, GPR35, GSTM1, GSTM2, GUCA2A, GUCY2C, GULP1, HKDC1, HOXA5, HSPA1B, HSPA6, IFI27, IFIT1, IGFALS, IGFBP3, IL1RAP, IL1RN, KDELR3, KEL, KRT17, KRT20, KRT8, LARP6, LEFTY1, LIME1, LOX, MAFF, MAGEH1, MAN1C1, MAPK12, MATN3, ME1, MPPED1, MSC, MSI1, MYCN, NEDD9, NPTX2, NQO1, NR2F1, NRCAM, NTS, NXPH4, OASL, P4HA2, PAEP, PER3, PERP, PHLDA3, PLEK2, POF1B, PPARG, PPP1R1A, PPP1R3C, PRAME, PROM1, PTGES, QPCT, RAB26, RAB32, RAC3, RAMP1, RCN1, RND1, RPL9, RPS6KA3, RRS1, RTP4, S100A13, S100A14, S100A8, S100P, SCPEP1, SEC24C, SEMA6A, SERPINE1, SGCB, SLC16A4, SLC1A7, SLC2A10, SLC2A6, SLC39A4, SLC7A10, SLCO4C1, SOAT2, SORT1, SPARCL1, SPINK1, SPON2, SPP1, SPTBN2, SQSTM1, SREBF1, SRI, SSTR2, STC1, STC2, STEAP1, SULT1A1, SULT4A1, TCEA2, TES, TFF1, TFF2, TMEM45A, TMPRSS2, TMPRSS3, TNFRSF11B, TREH, TRPM8, TSC22D3, TSPAN13, TSPAN7, TUBB2A, TUSC3, TXNIP, UGCG, UPK3A, USH1C, VNN2, WNT5B, ZNF83
